Gene lists read by software from the paper's tables and supplementary files (Rummagene). Names were converted to human gene symbols, whatever the organism studied; row order is not kept.

Genes (9): SOCS7, B2M, SOCS4, SOCS3, CISH, SOCS2, SOCS1, SOCS5, SOCS6
Column: pone.0180401.s002.docx-0-murine
Caption: Primer sequences.(DOCX)  Click here for additional data file

Genes (8): SOCS6, SOCS4, SOCS1, SOCS3, SOCS7, SOCS5, CISH, SOCS2
Column: pone.0180401.s002.docx-1-human
Caption: Primer sequences.(DOCX)  Click here for additional data file

Paper: PMC5533340
